Source: Rummagene, which extracts columns of genes from supplementary tables. Genes are given as human symbols even where the study used another organism, and not in the table's order.

Genes (21): DES CLU CNR1 CALB1 SGK1 HTR2A BCHE AR DMD PPT1 TNFRSF11B TREM2 PGR BRAF MMP3 IL33 UCP2 COL3A1 IRS1 KIT TTR
Column: 41598_2025_5087_MOESM2_ESM.csv--gene_symbol

Genes (7): KIT HTR2A IL33 UCP2 PPT1 CNR1 DES
Column: 41598_2025_5087_MOESM3_ESM.csv--mRNA

Genes (44): RAD21 BCL11A MYB E2F6 IRF1 E2F7 ZNF384 ZBTB7A SPI1 JUNB MAX FOXP1 CEBPB EP300 ERG PGR CEBPA KLF4 EBF1 CREBBP LMNB1 BRD4 FOXA1 MAZ SMARCA4 SMARCB1 BCOR GATA1 HDAC2 BRD2 HDAC1 SRF FLI1 ATF3 E2F1 TCF3 BHLHE40 CREB1 CDK9 POLR2A CBX3 CBFB KLF5 CTCF
Column: 41598_2025_5087_MOESM4_ESM.csv--TF

Paper: PMC12214660
